Paper: PMC6161671
Gene lists read by software from the paper's tables and supplementary files (Rummagene). Names were converted to human gene symbols, whatever the organism studied; row order is not kept.

Column: annrheumdis-2018-213386supp004.docx-0-Gene
Genes (31): BST2 CASP1 CCL8 CCND2 CEACAM1 CXCL10 EIF2AK2 GBP1 GUSB HERC5 HPRT1 IFI16 IFI27 IFI44 IFI44L IFI6 IFIH1 IFIT1 IRF7 ISG15 LAMP3 MX1 NT5C3A PHF11 RSAD2 SERPING1 SOCS1 SP100 SPATS2L STAT1 TAP1

Column: annrheumdis-2018-213386supp004.docx-1-Gene
Genes (31): BST2 CASP1 CCL8 CEACAM1 CXCL10 EIF2AK2 GBP1 HERC5 IFI16 IFI27 IFI44 IFI44L IFI6 IFIH1 IFIT1 IRF7 ISG15 LAMP3 MX1 NT5C3B PHF11 RSAD2 SERPING1 SOCS1 SP100 STAT1 TAP1 TRIM38 UBE2L6 UNC93B1 XAF1
